Paper: PMC5484113
Gene lists read by software from the paper's tables and supplementary files (Rummagene). Names were converted to human gene symbols, whatever the organism studied; row order is not kept.

Column: marinedrugs-15-00163.nxml--Gene
Caption: against glyceraldehyde-3-phosphate dehydrogenase (GAPDH). The primers for specific genes and GAPDH are listed in **Table 2**  Primer sequences used for real-time Q-PCRSREBPACC1FASSCD-1CD36PEPCKCPT1ACPT1BUCP-2GAPDH
Genes (6): CD36, CPT1B, GAPDH, CPT1A, PCK2, FAS
